Paper: PMC12416146
Gene lists read by software from the paper's tables and supplementary files (Rummagene). Names were converted to human gene symbols, whatever the organism studied; row order is not kept.

Column: NIHMS2076723-supplement-1.pdf-0-Gene_Symbol_CLMN
Genes (17): ARL6IP5, DNAJC1, FAM114A2, GRAMD2B, H1-10, JPH1, KCNN4, LRP10, LRP12, MCTP2, REEP5, RHOBTB3, RRS1, RTN1, SNAP29, TMEM185B, TMEM200A

Column: NIHMS2076723-supplement-1.pdf-0-Gene_Symbol_SYNE4
Genes (17): ACVR1, ARPC1B, BRD7, CBX8, CLSPN, DNAJB11, ERCC6, KLC2, LRRC15, LTF, MPHOSPH8, MRPS7, MTHFD2, SERPINB4, SFN, SUN2, TPI1

Column: NIHMS2076723-supplement-3.xlsx-RTN4-Gene_Symbol_1
Genes (596): AAK1, AATF, ABCC5, ABCD3, ABCE1, ABCF1, ABCF2, ABRAXAS1, ACACA, ACACB, ACLY, ACSL3, ADAM9, ADAMTS12, ADAR, ADCY9, AFG2A, AFG3L2, AFTPH, AGO2, AHCTF1, AHCYL1, AKAP12, AKAP13, AKAP8L, ALDH16A1, ALDH18A1, AMPD2, ANAPC1, ANKFY1, ANKHD1, ANKLE2, ANKRD28, ANLN, ANO6, ANXA11, AP1B1, AP2A1, AP3B1, AP3D1, ARAP1, ARAP3, ARFGEF2, ARHGAP29, ARHGAP35, ARHGEF2, ASAP1, ASPH, ATF6, ATF6B, ATP11A, ATP1A1, ATP2A2, ATP2B1, ATP9A, ATXN2, BAG6, BAZ1B, BCAS3, BLM, BLTP1, BLTP3B, BMS1, BOP1, BPTF, BRCA1, BRIP1, BTN3A3, C19orf25, CADM4, CAMK2G, CAND1, CANX, CAPN1, CC2D1A, CC2D1B, CCAR1, CCDC6, CCP110, CCT3, CCT4, CCT7, CCT8, CD109, CDC16, CDC5L, CDK5RAP3, CEMIP2, CEP350, CEP78, CEP97, CHAMP1, CHD3, CHERP, CHTF18, CIP2A, CKAP4, CLMN, CLPB, CLPTM1L, CLU, CNNM3, CNOT1, CNOT3, CNST, COG1, COIL, COL6A1, COLGALT1, COPA, COPB2, COPG1, COPG2, CPNE1, CPNE8, CPSF2, CPSF3, CREBBP, CRYBG3, CTPS1, CTTNBP2NL, CWF19L2, CYFIP1, CYFIP2, CYP4F11, DCAF1, DCTN1, DDB1, DDHD1, DDX19B, DDX20, DDX21, DDX24, DDX42, DDX46, DDX54, DDX56, DGKE, DHX29, DHX38, DHX9, DIAPH2, DIP2B, DKC1, DNAJC16, DNM2, DOCK6, ECSIT, EDC3, EEF2, EFTUD2, EGFR, EHBP1, EHBP1L1, EIF2AK3, EIF2AK4, EIF3B, EIF3C, EIF3D, EIF4G1, EIF5B, ELAC2, ELMO2, EML4, EPB41L2, EPB41L3, ERBB2, ERCC5, ERCC6L, ESYT2, EXT2, FANCI, FASTKD4, FBXL18, FERMT2, FNDC3A, FOXK1, FOXRED2, FTSJ3, FZD6, GARS1, GART, GBA1, GCC2, GEMIN4, GEMIN5, GGA1, GIGYF2, GIT1, GNAI2, GNL2, GNL3, GNS, GOLGA3, GPATCH1, GPHN, GRAMD1A, GRIPAP1, GSPT1, GTF2I, GTF3C2, GTF3C4, GTPBP4, GUF1, HADHA, HBB, HBS1L, HCFC1, HDAC1, HECTD1, HEG1, HLA-C, HM13, HMGCR, HNRNPR, HNRNPU, HNRNPUL2, HSPA4, HSPA5, HSPH1, IARS1, IARS2, ICE1, IFI16, IL7R, ILF3, INCENP, INF2, INPPL1, IPO5, IPO7, IQSEC2, IRF2BP2, ITGA6, ITGAV, ITPR2, ITPRID2, ITSN1, ITSN2, JAK1, JPH2, KANK2, KCNQ5, KDM1A, KHSRP, KIAA0319L, KIAA1671, KIF16B, KIF22, KIF2A, KIF2C, KIF5B, KIFBP, KIFC1, KNL1, KNTC1, KPNA3, KPNA4, KPNB1, KTN1, LAMB2, LAMB3, LAMC1, LAMP2, LARS1, LAS1L, LDLR, LGALS3BP, LMF2, LMNB2, LONP1, LRBA, LRCH4, LRP12, LRP6, LRPPRC, LRRC8C, LSG1, LSR, MACO1, MAD1L1, MAGEC1, MALT1, MAML1, MAP1A, MAP4K4, MARS1, MCAM, MCCC1, MCCC2, MCM3AP, MCTP2, MDC1, MED14, MED23, MIA2, MICALL2, MIOS, MKI67, MORC2, MOSPD2, MRE11, MSH6, MTDH, MTMR3, MTREX, MYBBP1A, MYO9B, NBN, NCAPD2, NCAPG, NCAPG2, NCAPH, NCKAP1, NEMF, NEO1, NFAT5, NKRF, NNT, NOC3L, NOL10, NOL11, NOL8, NOLC1, NOP2, NOP56, NOP58, NOTCH2, NPC1, NRP1, NSD2, NSF, NUMB, NUP107, NUP133, NUP153, NUP155, NUP160, NUP214, NUP50, NUP62, NUP88, NUP93, NUP98, OGDH, OGT, OPA1, ORC3, OSBPL11, OSBPL3, OSBPL6, OSBPL8, OSBPL9, PALLD, PAPOLA, PAPOLG, PC, PCCA, PCDH11X, PDS5B, PDZD8, PEX5, PFAS, PFKL, PFKM, PFKP, PHF8, PHTF2, PIAS1, PICALM, PIK3C2A, PIK3R4, PITPNM1, PITPNM3, PKD2, PKN1, PKN2, PLCB3, PLEKHA5, PLOD1, PLXNA1, PMS2, PNP, PNPLA6, POLR1G, POLR2B, POLRMT, POM121C, PPP4R3A, PPP6R1, PPP6R3, PRDX2, PRKD2, PRRC2A, PRRC2C, PSME4, PTDSS1, PTPRK, PTPRS, PWP2, PXDN, QSER1, RAB3GAP2, RANBP2, RANBP9, RANGAP1, RAPGEF6, RARS1, RASA1, RASAL2, RB1CC1, RBM12B, RBM19, RBM25, RBM28, RBM5, RETREG2, RFX1, RHOT2, RIF1, RINT1, RMDN3, RMP64, RNF149, ROCK1, ROCK2, ROR2, RPN1, RPS26, RRBP1, RRM1, RRP1B, RSL1D1, RTN1, RTN4, RUFY1, SACK1D, SACK1G, SACK1H, SARS1, SART1, SBNO1, SCAF4, SCAP, SCARB1, SCARF2, SCFD1, SCFD2, SCYL1, SEC16A, SEC23A, SEC24B, SEC31A, SEC63, SEMA4C, SENP1, SF3A1, SF3B2, SF3B3, SH3PXD2A, SKIC2, SKIC3, SLC12A4, SLC1A5, SLC25A12, SLC26A2, SLC27A4, SLC2A3, SLC39A10, SLC39A14, SLC3A2, SLC4A1AP, SLC4A7, SLC5A6, SLCO4C1, SLK, SMARCA1, SMARCA5, SMARCAD1, SMARCC1, SMC2, SMC3, SMC4, SMC6, SMCR8, SMG8, SNRNP70, SNW1, SNX14, SORBS1, SPAG9, SPTLC1, SPTY2D1, SQLE, SRBD1, SREBF2, SRP72, SRPK1, SRPRA, STIM2, STK3, STRIP1, STRN4, STT3B, STXBP5, SUCLG1, SUGP2, SUN1, SUN2, SUPT16H, SYMPK, SYNJ2, SYNRG, SYT11, SYTL4, TACC2, TAF15, TAF4, TAP1, TAP2, TBC1D1, TBC1D15, TBK1, TBL1XR1, TCP1, TFIP11, THADA, THRAP3, TMCC1, TMEM131L, TMEM201, TMEM214, TMEM259, TNC, TNIP1, TNS3, TOMM70, TOP1, TOR1AIP2, TP53BP2, TPP2, TRAP1, TRIM33, TRPM4, TRPV4, TSC1, TTC17, TTI1, TUBA4A, UBA1, UBA6, UBAP2L, UBE2O, UBE3A, UBE4B, UPF1, UPF2, USO1, USP10, USP11, USP15, USP16, USP19, USP33, USP36, USP47, USP48, USP7, VCL, VCP, VCPIP1, VEZT, VPS18, VPS26A, WAPL, WASF2, WASHC2A, WDR1, WDR26, WDR3, WDR36, WDR6, XAB2, XPO1, XPO5, XPOT, XRN2, YTHDC1, YTHDC2, YY2, ZCCHC8, ZDHHC13, ZFR, ZNF217, ZNF326, ZW10

Column: NIHMS2076723-supplement-3.xlsx-CLIMP-63-Gene_Symbol_1
Genes (967): AAAS, ABCB7, ABCC3, ABCD3, ABCF1, ABHD12, ABLIM1, ACACA, ACACB, ACAD9, ACADVL, ACAT1, ACBD3, ACBD5, ACLY, ACO2, ACOT1, ACOT9, ACSL3, ACTB, ACTBL2, ACTC1, ACTL6A, ACTN4, ACTR1A, ACTR2, ACTR3, ADAM17, ADD1, ADNP, ADRM1, ADSL, AFDN, AFF4, AFG3L2, AGO2, AHCTF1, AHCY, AHCYL1, AHNAK, AHSA1, AIFM2, AIMP1, AKAP9, ALB, ALDH18A1, ALDH1B1, ALDH4A1, ALDH6A1, ALDH7A1, ALDH9A1, ALDOA, ALDOC, ALMS1, ANAPC1, ANAPC4, ANKRD17, ANLN, ANXA11, ANXA2, ANXA5, ANXA7, AP1M1, AP2A1, AP2M1, AP3B1, APEX1, ARFGAP1, ARHGEF40, ARL8B, ARRDC3, ARVCF, ASAP1, ASNS, ASPM, ATAD2, ATAD3A, ATAD3B, ATF6, ATF6B, ATIC, ATL2, ATL3, ATP1A1, ATP1B1, ATP2A2, ATP2B1, ATP2C1, ATP5F1A, ATP5F1B, ATP5MC1, ATP5PB, ATP6AP1, ATP6V1A, AXL, AZGP1, BCLAF1, BLVRA, BMPR2, BMS1, BOD1L1, BUB3, C9orf72, CAMK2G, CAND1, CANX, CAP1, CAPN2, CARM1, CASP14, CAST, CAT, CBX8, CCAR1, CCDC6, CCDC88B, CCNT1, CCT2, CCT3, CCT5, CCT6A, CCT7, CCT8, CD44, CD63, CDC37, CDK12, CDK5RAP1, CDS2, CEBPZ, CEP131, CFL1, CGN, CHAMP1, CHD9, CHID1, CHML, CHORDC1, CKAP4, CLIC1, CLINT1, CLIP3, CLPB, CLPX, CNN3, CNOT12, CNOT3, CNTNAP1, CNTRL, COIL, COL1A1, COL4A2, COL6A1, COLGALT1, COPS2, CORO1B, CORO1C, CPNE3, CPS1, CPSF2, CPSF3, CPSF6, CPSF7, CRYZ, CS, CSNK1A1, CSNK2A1, CSTF1, CTBP2, CTNNA1, CTNNB1, CTPS1, CTTN, CTTNBP2NL, CUL4A, CWF19L1, CYFIP2, CYP51A1, DAD1, DARS1, DAZAP1, DBN1, DBNL, DCTN2, DDB1, DDB2, DDOST, DDRGK1, DDX1, DDX17, DDX18, DDX19B, DDX21, DDX24, DDX27, DDX31, DDX39B, DDX3X, DDX42, DDX46, DDX47, DDX5, DDX50, DDX6, DHCR7, DHX15, DHX29, DHX30, DHX38, DHX9, DKC1, DLD, DLST, DNAAF5, DNAJA1, DNAJA2, DNAJB12, DNAJB4, DNAJC10, DNAJC13, DNM2, DNPEP, DNTTIP1, DOCK7, DOCK8, DPYSL2, DPYSL3, DRG1, DYNC1I2, DYSF, ECSIT, EEF1A1, EEF1A2, EEF1D, EEF1G, EEF2, EFTUD2, EHBP1, EHHADH, EIF2A, EIF2S3, EIF3A, EIF3B, EIF3E, EIF3G, EIF3I, EIF3M, EIF4A1, EIF4B, EIF4G1, EMSY, ENAH, ENO1, EPHA2, EPRS1, EPS8, ERAP1, ERBIN, ERCC2, ERLIN1, ERLIN2, ERO1A, ERP44, ESF1, ESYT1, ETF1, EWSR1, EXOSC9, EZR, FADS2, FAF2, FAM120A, FAM171A1, FARSA, FARSB, FASTKD2, FASTKD4, FAU, FDXR, FH, FLII, FLNA, FLNB, FLNC, FLOT1, FLOT2, FMNL1, FNDC3B, FOXK1, FSCN1, FTH1, FTL, FUBP1, FUBP3, FUS, FXR1, G6PD, GALNT2, GANAB, GAPDH, GART, GBA1, GCN1, GDI2, GEMIN4, GEMIN5, GFM1, GFM2, GFPT1, GGCX, GIPC1, GJC1, GLS, GLUD1, GNA11, GNA13, GNAI2, GNAI3, GNAS, GNL3, GNS, GOLGB1, GOT2, GPAA1, GPATCH1, GPC1, GPD2, GRAMD1A, GRHPR, GRSF1, GSN, GSPT2, GTF3C3, GYS1, H1-4, H2AC20, H2AX, H2BC18, HACD3, HADHA, HADHB, HAT1, HBB, HBS1L, HDAC2, HDLBP, HELLS, HEXIM1, HIP1R, HJURP, HK1, HLA-A, HLCS, HMGCS1, HNRNPA1, HNRNPA2B1, HNRNPA3, HNRNPAB, HNRNPC, HNRNPD, HNRNPF, HNRNPH1, HNRNPH2, HNRNPH3, HNRNPK, HNRNPL, HNRNPM, HNRNPU, HNRNPUL2, HP1BP3, HSD17B10, HSD17B4, HSDL2, HSP90AA1, HSP90AB1, HSP90B1, HSPA1B, HSPA5, HSPA8, HSPA9, HSPD1, HYOU1, IARS1, IARS2, IDH1, IDH2, IGF2BP2, ILF2, ILF3, ILK, IMMT, IMPDH2, INF2, INO80, IPO5, IPO9, IQGAP1, IQGAP3, ITGA3, ITGB1, JAK1, KARS1, KAT5, KDM1A, KHDRBS1, KIAA1217, KIAA1671, KIF15, KIF1B, KIF22, KIF23, KIF2C, KIFC1, KNTC1, KPNA2, KPNA4, KTN1, LAP3, LARP1, LARS1, LAS1L, LASP1, LDHA, LDHB, LEMD3, LGALS3BP, LIMA1, LIMCH1, LMNA, LMO7, LMTK2, LNPEP, LONP1, LPCAT3, LRCH3, LRCH4, LRPPRC, LSG1, LSM14B, LUZP1, MACF1, MACO1, MAGEA4, MAGEB2, MAGEC1, MAGED2, MAK16, MALT1, MAP4K4, MASTL, MAT2A, MATR3, MBNL1, MBOAT7, MCCC1, MCCC2, MCM3, MCM4, MCM5, MCM6, MCM7, MCRS1, MDH2, MED12, MIPEP, MISP, MKI67, MMS19, MMUT, MOGS, MOSPD2, MOV10, MPHOSPH10, MPRIP, MRE11, MRPL37, MRPL38, MRPL39, MRPL4, MRPS27, MRPS35, MSH2, MSN, MTA2, MTCH2, MTHFD1, MTHFD1L, MTPAP, MTREX, MVP, MXRA7, MYBBP1A, MYH10, MYH11, MYH14, MYL12B, MYO1B, MYO1C, MYO1D, MYO5A, MYO5B, MYOF, NAP1L1, NASP, NAT10, NCAPD2, NCOA5, NDC80, NDUFS1, NDUFS2, NDUFV1, NEDD8, NEFL, NES, NF2, NFAT5, NFIX, NIPBL, NKRF, NLN, NNT, NONO, NOP56, NOP58, NOTCH2, NPC1, NPLOC4, NPM1, NRDE2, NSA2, NUDC, NUDT1, NUMA1, NUP107, NUP188, NUP205, NUP210, NUP93, NUP98, NVL, NXF1, OAT, OGDH, OGFR, OLA1, OSBP, OSBPL3, OSBPL6, OTUB1, OXSR1, P4HA1, P4HB, PA2G4, PABPC1, PABPN1, PAICS, PAK2, PAK4, PALLD, PARD3, PARP1, PC, PCBP1, PCBP2, PCCA, PCCB, PCDHB8, PCK2, PCM1, PCNA, PCNT, PDCD11, PDE12, PDGFRB, PDHA1, PDHB, PDIA3, PDIA6, PDLIM3, PDLIM4, PDLIM5, PDLIM7, PDS5A, PDZD8, PES1, PFKM, PGD, PGK1, PHB2, PHF23, PHGDH, PICALM, PIGK, PIGO, PIGS, PIGT, PIK3CG, PITRM1, PKM, PKN2, PLAA, PLCD1, PLEC, PLEKHA5, PLEKHG3, PLIN3, PLOD1, PLOD2, PLXNA1, PMPCB, PMS2, PNKP, PNPLA6, PNPT1, POLR2A, POR, POTEJ, PPAT, PPFIBP1, PPIB, PPM1G, PPP1CA, PPP1CB, PPP1R15B, PPP1R8, PPP2R1A, PPP2R2A, PPP3CA, PPP4R3B, PPWD1, PRAF2, PRCP, PREB, PRKACA, PRKD2, PRKDC, PRMT1, PROCR, PRORP, PRPF40A, PRPF40B, PRPF6, PRPF8, PRRC2A, PSMC1, PSMC2, PSMC3, PSMC5, PSMC6, PSMD1, PSMD11, PSMD12, PSMD14, PSMD2, PSMD3, PSMD4, PSPC1, PTBP1, PTCD3, PTDSS1, PTPN1, PTPN23, PTPRF, PTPRK, PUF60, PURA, RAB3GAP2, RAB7A, RAC1, RAD21, RAD50, RAI14, RANGAP1, RARS1, RB1, RB1CC1, RBBP5, RBM12, RBM14, RBM25, RBM39, RBM6, RBMX, RCC1, RECQL, RFC1, RHOT2, RIC8A, RIF1, RNF214, RNF40, RNMT, ROCK1, RPA1, RPL10A, RPL14, RPL15, RPL17, RPL18, RPL19, RPL23, RPL24, RPL26, RPL27A, RPL28, RPL29, RPL3, RPL30, RPL36, RPL4, RPL5, RPL6, RPL7A, RPLP0, RPN1, RPN2, RPS14, RPS15A, RPS20, RPS23, RPS24, RPS26, RPS27A, RPS3, RPS3A, RPS4X, RPS5, RPS6, RPS6KA1, RPS8, RPS9, RPSA, RSL1D1, RTCB, RTN1, RTN3, RTN4, RUVBL1, RUVBL2, S100A9, SACK1H, SACM1L, SAFB, SAMM50, SART1, SART3, SCARB1, SCD, SCRIB, SDHA, SEC16A, SEC23A, SEC23B, SEC24C, SEC31A, SEC63, SEH1L, SEL1L, SEPTIN10, SEPTIN11, SEPTIN2, SEPTIN7, SEPTIN9, SERBP1, SERPINB3, SERPINH1, SETX, SF1, SF3A3, SF3B1, SF3B2, SFPQ, SFXN3, SGPL1, SHKBP1, SHMT2, SIN3A, SIPA1, SKIC2, SLC12A7, SLC16A1, SLC1A5, SLC25A12, SLC25A13, SLC27A4, SLC29A1, SLC2A1, SLC2A3, SLC30A7, SLC39A7, SLC7A5, SLMAP, SLTM, SLX4, SMAP1, SMARCA1, SMARCA2, SMARCA5, SMARCC1, SMARCC2, SMC1A, SMC2, SMC3, SMC4, SMCHD1, SMPD4, SMU1, SNRNP200, SNRNP70, SNW1, SNX14, SNX27, SNX4, SNX8, SOAT1, SON, SPAG9, SPEN, SPTAN1, SPTBN1, SPTLC1, SQLE, SQSTM1, SRBD1, SRP54, SRP68, SRRM2, SRRT, SRSF10, SRSF11, SRSF6, STAT1, STAT2, STAT3, STAU1, STAU2, STEAP3, STK4, STOML2, STRAP, STT3A, STT3B, STX6, SUCLG1, SUCLG2, SUN1, SUN2, SUPT16H, SUPT5H, SUPV3L1, SURF4, SVIL, SYNCRIP, SYTL4, TAF15, TAF2, TAOK1, TARDBP, TARS1, TARS2, TBL2, TCOF1, TCP1, TECR, TEX10, TFG, TFRC, THOC2, THY1, TJP1, TJP2, TKT, TLN1, TMEM214, TMEM33, TMEM43, TMOD1, TMOD3, TMPO, TNFRSF1A, TNS3, TOM1, TOMM40, TOP2A, TOP2B, TOR1AIP1, TPM1, TPM2, TPX2, TRA2B, TRAM1, TRAP1, TRIM22, TRIM25, TRIM27, TRIM28, TRIM32, TRIO, TRIOBP, TRPM4, TRPM7, TSC1, TSLIG3A, TTN, TUBA1A, TUBA3D, TUBB2B, TUBB3, TUBB6, TUBG1, TUBGCP3, TUFM, TWF2, TXNDC5, TXNRD1, U2SURP, UAP1, UBR4, UBXN4, UGDH, UMPS, UNC45A, UPF1, UQCRC1, UQCRC2, USO1, USP10, USP14, USP33, USP5, USP7, UTP25, UTP4, UTRN, VAPA, VASP, VIM, VMP1, VPS16, VPS18, VRK2, VWA8, WARS1, WBP11, WDR36, WDR55, WWP2, XPC, XPO1, XRCC6, XRN2, YAP1, YARS1, YES1, YTHDF2, ZC3HAV1, ZCCHC17, ZCCHC8, ZFR, ZFYVE1, ZFYVE27, ZMYM2, ZNF185, ZNF207, ZNF326, ZNF609, ZNF638

Column: NIHMS2076723-supplement-3.xlsx-Nesprin_4-Gene_Symbol_1
Genes (205): AAK1, ADAMTS12, AHCYL1, ANAPC1, ANKFY1, ANKLE2, ANKRD28, ANO6, ARAP3, ARHGAP29, ARHGEF2, ARL6IP6, ARPC2, ASPH, AXL, BCAS3, BLTP1, BLTP3B, C1QBP, CACYBP, CANX, CCAR1, CDCA2, CEMIP2, CEP170, CEP350, CISD2, CKAP4, CLCC1, CLSPN, CNNM3, CNOT1, COG1, CORO7, CPSF2, CRYBG3, CTNNA1, CYP51A1, DCAF1, DDX21, DDX54, DGKE, DMBT1, DNAJC1, DNAJC16, DOCK6, EDC3, EIF2AK4, ELFN1, ERBB2, ESYT1, FAU, FHL2, FKBP8, FNDC3A, GBE1, GCC2, GGT7, GSPT1, GTF3C4, HLCS, HM13, HMGCR, HSDL2, HYOU1, IL6ST, INF2, IPO7, ITGAV, ITPRID2, ITPRIPL2, KDM1A, KIF16B, KIF5B, KNL1, KTN1, LAMC1, LBR, LEMD3, LGALS3BP, LIG1, LMNB1, LRCH1, LSG1, MAD1L1, MAML1, MAP1A, MCAM, MCCC1, MED23, MIA2, MIB1, MICAL2, MIOS, MKI67, MOSPD2, MRE11, MRPL39, MSH6, MTDH, MTHFD2, MTMR3, NDC1, NEDD4, NEMF, NEO1, NOTCH2, NUMB, NUP107, NUP133, NUP88, OSBPL3, OSBPL8, OSBPL9, PARG, PC, PCCA, PDZD8, PIGU, PITPNM1, PKD2, PKN1, PLD3, PLK1, PNPLA6, PPP6R3, PRDX2, PREP, PRKD1, PRKD2, PRRC2A, PTPRF, RAB2A, RANGAP1, RASAL2, RETREG2, RFX1, RHOT2, RMDN3, ROR2, RPL23A, RPL6, RRBP1, RTN1, RTN4, RUFY1, SACK1G, SART1, SCAF4, SCAP, SCFD1, SEC16A, SEC22B, SEC23IP, SEC24B, SEC63, SEMA4C, SF3B3, SH3PXD2B, SLC12A2, SLC25A3, SLC4A7, SLK, SMARCA5, SMC6, SMCR8, SNX14, SPAG9, SRBD1, SRPRB, STIM2, STRIP1, STRN3, STRN4, STT3B, SUGP2, SUMO1, SUN1, SYMPK, SYNE4, SYNJ2, SYNRG, SYTL4, TBC1D1, TBK1, TCF12, TMCC1, TMEM131L, TMEM214, TNPO1, TOR1AIP2, TRPV4, UBE2O, UBXN4, USO1, USP32, USP33, USP7, VEZT, WAPL, WASF2, WASHC2A, YWHAG, ZC3HAV1, ZW10

Column: NIHMS2076723-supplement-3.xlsx-LBR-Gene_Symbol_1
Genes (403): AAAS, ABCB7, ABCC5, ABCD4, ABCF1, ACAD9, ACADVL, ACLY, ACO2, ACTC1, ACTG1, ACTR3, ADAM9, ADAMTS12, ADD3, AFTPH, AGO2, AHDC1, AKAP12, AKAP9, ALDH18A1, ALDH6A1, ALDH7A1, ANO6, ANXA6, AP3B1, ARL6IP6, ARPC2, ATAD3A, ATAD3B, ATP1A1, ATP2A2, ATP2B1, AUP1, BAG6, BOP1, BRD4, C19orf25, CAMK2D, CANX, CAPN1, CAPRIN1, CC2D1A, CC2D1B, CCAR2, CCDC6, CCT2, CCT3, CCT4, CCT5, CCT7, CCT8, CD109, CD44, CDC5L, CEP250, CEP97, CGN, CGNL1, CHAMP1, CHERP, CKAP4, CMTR1, COIL, COL6A1, COPB1, COPB2, COPG1, CORO1B, CPNE3, CPSF6, CSDE1, CTNNA1, CTTNBP2NL, CUX1, CYFIP1, CYP51A1, DDB1, DDX17, DDX39B, DDX3X, DDX42, DDX5, DDX54, DECR1, DHX30, DHX38, DLAT, DNAAF5, DNPEP, DPYSL2, ECSIT, EEF2, EFTUD2, EHHADH, EIF3B, EPB41L3, EPHA2, EPS15, ERCC6L, ERO1A, ESYT1, EWSR1, FAF2, FAM169A, FASTKD2, FKBP8, FUS, FZD6, GANAB, GCN1, GFPT1, GLE1, GLS, GNB2, GNL3, GOLGA3, GOLGA5, GOLGB1, GPAA1, GPATCH1, GPD2, GPHN, GRAMD1A, GRAMD1C, GRAMD2B, H1-0, H2BC18, HADHA, HCFC1, HELLS, HK1, HLCS, HMGCR, HNRNPA1, HNRNPA2B1, HNRNPC, HNRNPF, HNRNPH1, HNRNPH2, HNRNPK, HNRNPL, HNRNPM, HNRNPR, HNRNPU, HSPA8, HSPD1, HSPH1, HYOU1, IARS2, IFI16, ILF3, IMMT, IMPDH2, INCENP, INO80D, INPPL1, IQSEC1, ITGA3, ITGA5, ITGA6, ITPRID2, ITPRIP, ITSN2, KDM3B, KHDRBS1, KHSRP, KIF14, KIF4A, KIFC1, KLC1, KPNA3, KPNA4, KPNB1, LARP4, LBR, LDLR, LIMCH1, LMNA, LMNB1, LMNB2, LRPPRC, LRRC8C, LSG1, MAD1L1, MAGEB2, MAGEC1, MALT1, MAML1, MAP4K4, MARS1, MATR3, MCAM, MCCC1, MCM2, MED23, MFN2, MIA3, MISP, MSH2, MTDH, MTHFD1L, MTREX, MVP, NASP, NCAPD2, NCAPH, NEFL, NFIC, NNT, NOL10, NONO, NOTCH2, NUP107, NUP133, NUP153, NUP155, NUP160, NUP214, NUP62, NUP93, NUP98, NVL, ODF2, OSBPL6, OSBPL8, P4HB, PABPC1, PAF1, PALLD, PARG, PARP1, PARP4, PC, PCCA, PCCB, PCK2, PDHB, PDPR, PDXDC1, PEX14, PFKL, PFKP, PHB2, PHGDH, PICALM, PKD2, PKN2, PLD3, PLEKHA5, PMS2, PNPT1, POGZ, POLR1G, POM121, POR, PPIL2, PPP1CA, PPWD1, PRKAA1, PRKD1, PRORP, PRPF3, PRPF31, PRPF6, PSIP1, PTBP1, PWP2, RAB1A, RABL6, RAD50, RANGAP1, RARS1, RASAL2, RBM14, RBM25, RBM4, RBMX, RCC2, RETREG2, RHOT1, RHOT2, RINT1, RPAP3, RPL18, RPL23A, RPL6, RPL7, RPS27A, RRM1, RTN1, RUVBL1, SACM1L, SAFB, SAFB2, SAMM50, SARS1, SART1, SCAP, SCFD1, SDHA, SEC22B, SEC23A, SEC23B, SEC24D, SEMA4C, SENP1, SEPTIN9, SF1, SF3B1, SF3B3, SF3B4, SFPQ, SKIC2, SKIC3, SLC26A2, SLC27A4, SLC30A1, SLTM, SMARCA1, SMARCA5, SMARCC1, SMC2, SMC3, SMC6, SMU1, SNW1, SNX8, SORBS1, SRBD1, SRPRB, SRSF1, SSRP1, STAT3, STRN, STRN3, STRN4, STX18, STXBP5, SUN1, SUN2, SVIL, SYNE1, SYNPO, SYTL4, TAOK1, TARDBP, TBCD, TCERG1, TCP1, TENT4B, TFG, TIAL1, TJP2, TMEM131L, TMEM201, TMEM209, TMEM259, TMPO, TOP2A, TP53BP2, TPR, TRAP1, TRIM25, TRIP11, TRIP12, TRIP4, TTLL12, TUBA1A, TUBGCP2, U2AF2, UBA1, UBA6, UPF1, UQCRC1, USE1, USP19, USP33, USP5, USP7, VAPB, VCP, VIM, VPS35, VRK2, WBP11, WDR11, WDR3, WDR36, XAB2, XPNPEP1, XPO1, XPOT, XRCC5, XRN2, YES1, YTHDF3, ZC3H14, ZNF148, ZNF281, ZNF326, ZNF687, ZW10
